Paper: PMC9552457
Gene lists read by software from the paper's tables and supplementary files (Rummagene). Names were converted to human gene symbols, whatever the organism studied; row order is not kept.

Column: 13075_2022_2917_MOESM5_ESM.docx-0-gene
Caption: none was found to be significantly related to gout compared to AH (Supplementary Table **5**)  Additional file 5: Supplementary Table5. The susceptible variants of significantly associated with gout andhyperuricemia in those with wild genotype of top significant variants(rs2231142)
Genes (7): ABCG2 ALDH2 HECTD4 MAPKAPK5 PKD2 SLC2A9 ZNF518B

Column: 13075_2022_2917_MOESM3_ESM.docx-0-gene
Caption: illustrated the Manhattan plots which showed all p-values of SNPs related to gout/AH across 2**3**  Additional file 3: Supplementary Table 3. The susceptible variants significantly associated with hyperuricemia comparedto normal
Genes (13): ABCG2 ACAD10 ALDH2 BCAS3 BRAP CLNK HECTD4 MAPKAPK5 MEPE PKD2 SLC2A9 SPP1 ZNF518B

Column: 13075_2022_2917_MOESM2_ESM.docx-0-gene
Caption: illustrated the Manhattan plots which showed all p-values of SNPs related to gout/AH across **2**  Additional file 2: Supplementary Table 2. The susceptible variants significantlyassociated with gout compared to normal
Genes (33): ABCG2 ACAD10 AGMAT ALDH2 ASH1L BCAS3 BRAP CCDC63 CD160 CLNK CUX2 DNAJC16 GCKR HECTD4 MAPKAPK5 MEPE MTX1 MUC1 MYL2 NAA25 NUDT17 PDZK1 PKD2 RPH3A SLC17A1 SLC17A3 SLC17A4 SLC2A9 SPP1 TBX2 TBX4 TRIM46 ZNF518B
